Paper: PMC10163781
Source: Rummagene, which extracts columns of genes from supplementary tables. Genes are given as human symbols even where the study used another organism, and not in the table's order.

Column: 40824_2023_377_MOESM5_ESM.docx-1-Antibodies
Caption: plasmid/CMBs complex has good stability for at least 4 h under room temperature (Figure **S5**)  Supplementary Material 5
Genes (8): CYBB GAPDH HMOX1 KEAP1 MTNR1A MTNR1B NOX4 SOD2
